Paper: PMC7045018
Gene lists read by software from the paper's tables and supplementary files (Rummagene). Names were converted to human gene symbols, whatever the organism studied; row order is not kept.

Column: S0016672319000065sup001.doc-3-Gene
Caption: click here to view supplementary material
Genes (31): ABCC11, AHNAK2, ANTXRL, CAMSAP2, CBARP, CCDC92, CEACAM21, CEMIP, CRX, CX3CL1, DNAJC4, FCSK, FLG, MUC16, MUC17, NLRX1, NT5C1A, OSBP2, PKD1, PRDM2, PRTG, PTCHD3, RNF215, SCN10A, SPOUT1, STRIP2, TGFB1, TNC, TSPAN32, UBFD1, VIL1

Column: S0016672319000065sup001.doc-4-Gene
Caption: click here to view supplementary material
Genes (33): ABCC11, ADCY3, AHDC1, ARHGAP20, BCAR3, CCDC92, CCM2L, CEACAM21, CEMIP, CHRNA10, CX3CL1, DHDDS, E2F8, EXOC6, KHK, KRT12, LLGL2, LPIN1, MACF1, OSBP2, PRDM2, PRTG, PZP, RALGAPA1, STAB1, STRIP2, TELO2, TFR2, TIMELESS, TNC, TRPV4, UBFD1, VIL1

Column: S0016672319000065sup001.doc-5-Gene
Caption: click here to view supplementary material
Genes (17): ABCC11, DNAH11, HIVEP2, MACF1, MDN1, MUC2, OBSCN, PCNT, PRTG, SDK2, SPOUT1, SYNE1, SYNE2, TNC, TNS1, TTN, ZZEF1

Column: S0016672319000065sup001.doc-6-Gene
Caption: click here to view supplementary material
Genes (35): ABCC11, AKAP12, ARHGAP20, CCDC92, CEACAM21, CLTCL1, DHDDS, DHX29, DNAH2, DNHD1, E2F8, FBN2, HIVEP2, KIF18A, KRT12, LAMB1, LPIN1, LRP2, MACF1, MYO15A, NUP153, OBSCN, PDE4C, PKD1L2, PLXNA1, PRTG, RABEPK, TECTA, TFR2, TGM6, TICAM1, TNS1, TRPV4, TTN, VIL1
